Paper: PMC9676481
Gene lists read by software from the paper's tables and supplementary files (Rummagene). Names were converted to human gene symbols, whatever the organism studied; row order is not kept.

Column: DataSheet_1.docx-0-Mouse_Gene
Caption: (Becton Dickinson) and analyzed using FlowJo analysis program v7.6.5. Gating strategies are shown in **Suppl. Figure 1.**  Click here for additional data file
Genes (10): CD109, IL4, IL17A, CD274, IL10, BMP2, GAPDH, CD34, BMP4, SAA1
